Paper: PMC7357095
Source: Rummagene, which extracts columns of genes from supplementary tables. Genes are given as human symbols even where the study used another organism, and not in the table's order.

Column: molecules-25-02776.nxml--Gene
Caption: indicated group and the random control group, see below 4.5 scores are shown in **Table 3**  Top 5% genes with relatively expression probability (GI-R%)DUSP6TPT1RSAD2ADARDDX58APOBEC3APPIBRGS2IRF7PSMA6RPL9OAS1RPL31PTTG1IPBIRC2MYD88RPS14P3FTH1C4orf46PPT1YBX1
Genes (24): FAU, HERC5, MT1X, MX1, RPS8, TGFBI, ISG15, MT1HL1, RPL22, RPSA, PLS3, RPL6, HLA-A, FBL, EEF1B2, PHB2, ATF4, MT2A, IFIT3, RPL3, NME1, RPS5, MT1H, RPL8

Column: molecules-25-02776.nxml--Gene_1
Genes (22): PFDN5, FTL, MX2, RPL24, RSL24D1, LDHB, CCT7, SLC25A5, YWHAZ, IFIT1, OASL, HMGN2, EIF3E, RPS4X, ERP29, HLA-DRA, DYNLT1, HSPA1A, PTMA, IFIT2, TMA7, ALDH1A1

Column: molecules-25-02776.nxml--Gene_2
Genes (22): MAFB, PSAT1, DDX21, PLSCR1, NDUFB11, UXT, AKR1B1, USP18, GCH1, TRIM22, PARP12, RPLP0, CERS2, ADM, IER2, GAPDH, KLRB1, RPS3A, NARS1, OAS3, LYZ, RPS25

Column: molecules-25-02776.nxml--Gene_3
Genes (20): RGS2, TPT1, MYD88, BIRC2, OAS1, ADAR, RPL31, IRF7, C4orf46, RSAD2, FTH1, APOBEC3A, YBX1, PPT1, DUSP6, RPL9, PPIB, PTTG1IP, PSMA6, RIGI
